Paper: PMC3846882
Source: Rummagene, which extracts columns of genes from supplementary tables. Genes are given as human symbols even where the study used another organism, and not in the table's order.

Column: pone.0081734.nxml--Gene_Symbol
Caption: in the order of REF except for the known MSC components (Figure 5 and **Table 1**)  Proteins having more than 0.3 of Relative enrichment factor (REF)AIMP1AIMP2DARSEEF1E1 (AIMP3)EPRSIARSKARSLARSMARSQARSRARSTARSL2
Genes (9): RARS1, LARS1, IARS1, EPRS1, AIMP2, DARS1, TARS3, KARS1, AIMP1

Column: pone.0081734.s006.xlsx-AIMP1-Unnamed_1
Caption: HCT-8 cells. All of the identified proteins and their SAINT scores are listed in **Table S1**  (A) Identified proteins from AIMP1 precipitated in HEK293T cells and their SAINT scores. (B) Identified proteins from AIMP2 precipitated in HEK293T cells and their SAINT scores. (C) Identified proteins from KARS precipitated in HEK293T cells and their SAINT scores.(XLSX)  Click here for additional data file
Genes (269): CEP350, RPL21, PABPC3, AHSA1, SNRPB2, IARS1, RPLP0, TARS3, PCMT1, DLD, DNAH2, DSP, SLC25A6, VDAC3, FHL1, SF3B4, RPL7A, ILF3, DDX46, EEF1A2, RPL12, ATP8A2, RPS10, RPS11, RPS8, NCKAP1, HSPA8, ST3GAL4, RPS14, HSPA1L, LMTK2, ATP1A1, OGDH, PCBP1, ABI1, RPS5, TTC6, GBP1, SF3B1, TAOK1, SLC25A3, PGAP2, OGDHL, WASF1, HSPA2, CHERP, HSP90AA1, VDAC2, RPL32, CHCHD3, ILF2, PRDX1, PABPC1, DBT, SLC25A11, PHGDH, ATP5F1C, NCKAP1L, DTD1, YWHAQ, RPS16, HSP90AB1, PSMA3, DLAT, AIMP2, DNAJA1, TUBA4A, RPS13, RPS18, FERMT1, LIX1, UBC, TUBB1, PRPF40A, EEF1E1, PSMC5, RAPGEF4, EEF1G, RPL10A, BAZ1B, RPL10L, LSM12, SLC25A31, RPS6, RPL13, PSMA7, PDHB, DLST, CCDC180, TNIK, CYFIP2, RPL8, ZNF117, HNRNPL, RPL26L1, RPL6, YWHAE, C3, CFAP58, RPS24, CKAP4, XRCC6, CGN, RPL35A, ACTBL2, CLTCL1, RPL19, NEFH, RPL9, DMD, SNRPA1, ALDH3A2, PSMB5, RPL28, PSMC2, DDX6, LARP1B, SLC25A4, RBM25, XRCC5, RPL27A, TUBA3E, TUBA4B, RPS7, BCKDHB, RPS15A, TUBA1C, RPL23, SNRPF, WASF2, RPL18A, RPL29, HNRNPM, SF3A2, YWHAG, TUFM, HTATSF1, PCBP2, KARS1, RPL15, TUBA8, RPL36, HNRNPH1, RPS25, TUBB, RPS4Y2, EIF3L, SLC25A13, CTTNBP2, MCCC2, RPS4X, RPL17, DARS1, NPM1, CAPRIN1, ZEB1, PLCXD2, POTEE, KDM1A, ZNF830, SNRPD3, PSMA6, EEF1A1, PABPC1L, KLB, HNRNPF, CDC42BPA, PDHA2, DDX21, SF3B3, RARS1, TAOK3, EIF3B, ETV6, HSPA4, RPS26, PSMB6, BCKDHA, SYNCRIP, ACTB, RPL4, AIMP1, LMNB2, SRP14, RPL24, TRAP1, RPL35, TUBB2A, UBR2, HSPA9, SF3A1, HNRNPU, RPS4Y1, SYTL2, PDHA1, RPL14, FOXJ3, TG, RPS3, PHF5A, TUBB6, RPL18, HSPD1, CCT3, PRDX4, TUBA3D, HNRNPR, GFAP, SNRPB, HSPH1, TUBB8, PABPC4, TRAF4, PHB2, SNRPD2, SLC25A5, SF3B2, EPRS1, TUBA1A, IMMT, RPS17, RPS12, DHX9, HSPA6, RPS27A, MRGPRX3, TPM1, ELAVL1, HSPA1B, PHB1, RPL23A, DDX23, RPL30, RPL22, TUBB3, TMC7, SF3A3, LARS1, YWHAZ, RPL26, SLC25A12, RPS9, EEF1D, HSPA5, ACLY, MIF, TARS1, PARP1, MTUS2, RPS2, VCAN, RPL11, CCDC170, TUBB4B, TUBA1B, TP53, RPS23, PRSS3, H2AZ2, CCT4, RPL27, ATP5F1A, CYFIP1, RPS27, SF3B6, RPS19, MC1R, NSUN2, CLTC

Column: pone.0081734.s006.xlsx-AIMP2-Unnamed_1
Genes (425): PSMC5, PABPC1L, HLA-E, ATP2A2, DDX46, HTATSF1, HSPA2, RPS3, RPS14, WDR6, SNRPA, DNAJA4, ATP2A1, PPP2R1A, RBM25, CLTCL1, NME1, PSMD3, LRPPRC, HNRNPAB, CYFIP2, RPL9, RPL14, H2BC5, IKBKG, TIMM50, XPO1, NDUFS3, ATP1A3, ERLIN1, SNRPB2, RPS11, HSPA1B, PCBP2, MIS18A, RPL17, CCDC170, HNRNPM, HNRNPU, CCT6A, WASF2, ATXN2L, RPS5, RPS15A, DNAJA3, UBE3B, PSMB5, PSMD1, PSMA5, GNB2, HNRNPC, ACTR1A, TCP1, PSMC6, SNRPF, COPB1, REV1, XPOT, CHERP, EEF1D, AK9, AIMP1, RPS27A, SLC25A1, TUBA1B, TAOK1, CEP170, RPS24, PABPC1, RPL36, RPS25, SHROOM3, SYNCRIP, RPS2, HSPA5, KPNB1, RPL7A, LYN, MCOLN1, RPL31, PPP2R1B, NPM1, PDHB, PHGDH, RPS16, PSMC3, TUBB6, TBATA, ABI1, HSPA6, PSMB2, SLC25A22, HNRNPH1, ADAM19, AIMP2, PABPC4, FANCI, PSMD13, ACTB, RPL30, SLC25A31, FGR, RPL23, TUBB2A, TUBA3E, BCKDHB, SGPL1, RPS26, PLCXD2, DDB1, CTTNBP2, CEP162, FOXJ3, EIF4A1, MIF, RPS13, RPL32, SF3B3, KARS1, RPS4Y2, ALDH3A2, GBP1, DBT, PDHA1, PSMB3, SAFB, SF3B1, TRADD, HFE, H1-2, RUVBL1, PRDX2, TMC7, GFAP, COG6, ARF4, EIF3L, ZEB1, CFL1, FERMT1, CCT4, RPL23A, VDAC3, HES2, PCMT1, RPL35A, PRMT1, HSPBP1, NCKAP1, TUBA4A, FGFR4, TUBB, GNAS, TUBA1C, BAG6, CCT6B, DLAT, SLC25A4, SF3A3, MRGPRX3, TRAF4, HSPH1, SLC25A6, RPS23, LIX1, CASP8, R3HCC1L, PRDX1, EEF1A1, HSPA4, RPLP0, IPO5, YWHAQ, DHX15, DTD1, SPART, PRR23E, HSPD1, CDIPT, AHSA1, CDK4, EEF1A2, ETV6, NEK4, HAT1, TXN, HSPA1L, RPLP2, LMNB2, RPL18A, RPL4, TUBB1, DARS1, PHB2, CHD3, DHX9, XRCC6, RPL35, PRPF40A, IARS1, ATP1B3, ZNG1B, PRKDC, CNGB3, GNAL, RARS2, CFL2, PSMD6, TAOK3, EBLN2, TUBB2B, NCKAP1L, TARS1, TG, DDX6, VDAC1, UBC, LDHB, LARS1, CCT5, EPB41L2, FAR1, ACOT8, RPS4Y1, SNRPD2, SLC25A11, PSMD14, RPL10A, ATP5F1A, DLST, ATP1A1, CYFIP1, TUBB3, LRRFIP2, ARF1, CDK17, SF3B4, ATAD3B, YWHAE, SLC25A10, RPS7, BCKDHA, FKBP8, RPL8, BAG2, FARSA, RPL26L1, VPS13C, PCBP1, SNRPB, EEF2, SKIC8, P4HB, TPM1, CDK12, TUBA1A, RPS18, RACK1, RFC3, DNAJB6, RAPGEF4, BAZ1B, RPL28, CCT2, RPS9, RPL11, MAD2L1, RPL6, IMMT, SLC3A2, MVB12B, HNRNPA1, SLC25A5, GNB3, SLC25A13, PLCB1, SCO2, CDC42BPA, HLA-B, SNRPD3, CCT8, YTHDF2, SDCCAG8, MTUS2, CACYBP, TARS3, PPIB, PPP2CA, ATP5F1B, SSR1, TUBB8, RPS12, RPS6, RARS1, ATP5F1C, OGDH, SPTBN1, TIMM13, RPL15, HSPA9, PSMD2, DNAH2, H2AZ2, RPL34, RPL21, YME1L1, DNAJA1, GPRASP2, ILF2, ATP1A4, MON2, RPS4X, HNRNPF, NUP93, IGF2BP1, PSMA6, LDHA, PSMD11, RPGRIP1, LMTK2, ACLY, PHF5A, DNAJC7, TUBA4B, SCO1, HSPA8, HNRNPD, TMEM33, RPS19, PSMB6, EEF1E1, SLC1A5, CCT3, TUFM, TUBA3D, SF3B2, PELO, RPS27, FLII, EEF1G, MCM7, RPL26, RPL27, RPL18, BIVM-ERCC5, SUPT16H, CKAP4, TUBB4B, TRAP1, YBX1, TECR, PARP1, DLD, PDHX, PGAP2, CHCHD3, ATG16L2, SCRIB, EMD, RPL19, DRP2, RPS27L, LTN1, RPL13, RPL22, PRSS3, CEP350, VDAC2, PHB1, RPS17, PSMA7, RPL24, HDAC1, TUBA8, NTPCR, CDK13, PSMC2, H1-6, UQCRC2, HNRNPK, LDHC, PGAM5, SENP5, SSR4, PSMA4, SLC25A12, GAPDH, MC1R, XRCC5, HSP90AA1, AIFM1, SF3A1, DDX23, IRS4, CAND1, DNAJA2, ACP1, CLTC, PCNA, DMD, ERLIN2, RHOT2, EPRS1, PSMA2, MTFR1, SF3A2, ACTBL2, PSMC1, TIMM23, RPS8, SNRPA1, SLC25A3, HSP90AB1, PSMA3, XPNPEP3, SF3B6, PSMD9, ATP5MK, RPL12, MAGED2, HEATR1, YWHAG, ATP2A3, CGN, DDOST

Column: pone.0081734.s006.xlsx-KARS-Unnamed_1
Genes (331): ARID4A, PHF5A, RB1CC1, TUBA1A, JMJD1C, DHX30, CFL1, SDCCAG8, SNRPF, RPS4X, HSP90AA1, PPP4R3A, ZNF263, NPM1, UBR2, CDC42BPA, MUC16, IQGAP3, EFCAB5, RPL22, YWHAZ, SRP14, MND1, HNRNPA1, DOCK10, PDHA2, RNF24, RBM6, TRAF4, RPL17, SNRPD3, RPS12, ACTR2, SLC25A5, DNAJA1, PDHB, POTEF, RPL37A, PRPF40A, RPS27A, ENO3, ATP8A2, PGAP2, RPS8, CCDC87, FSD2, LONRF3, PCBP1, PPP2R5D, MRGPRX3, CDKL1, LMTK2, EXOSC4, RPL38, TUBB2A, NEFH, HSP90AB1, RPL11, TMEM243, RPS3, PSMC6, SF3A1, RPL30, TXNDC8, SNRPB2, TUBA1C, AFG1L, H1-10, LMNA, H2BC21, MVB12B, EEF1G, RPL23, CLTC, LARS1, TNIK, RPS18, KARS1, TTN, OLFM3, ATG16L2, HSPA8, ILF2, ACTR1A, LMNB2, RPL35A, RPS19, PCBP2, YWHAE, CHERP, TARS3, CKAP4, H2BC14, RARS1, RPS25, ACTBL2, PIP, ACTB, PSMD3, EEF1E1, HNRNPDL, WHAMM, RPL35, GBP1, GNG10, TUBB, RPL27A, GFAP, BCKDHA, HSPA1B, RPL13, RPS4Y1, LIG1, RPL18, ETV6, RPL24, CFAP58, ZEB1, DARS1, CYFIP1, RPS4Y2, CCDC73, EEF1D, CEP162, DLD, PHKG1, HNRNPU, RPL32, TUBB3, OGDH, RPL29, CCDC127, DHX15, EMD, PSMC5, TUBA1B, DDX21, RPL28, IARS1, ATP5F1C, DENND11, SNRPA1, EEF1A2, CCDC170, RPS24, SF3B1, RPS13, TG, SF3B3, OFD1, HNRNPAB, RPS27, HSPA2, TUBA3D, SDCBP, TIGD6, TUBB8, COPB1, SUPT5H, MGA, NRXN3, RPL26, TUBA8, TUFM, WASF2, GALNT15, SLC25A10, RPL27, TOPAZ1, RPL18A, RAPGEF4, SF3B6, DHX9, PKN2, RPL8, RPS16, NF1, SLC25A6, OR4D2, ENO1, RPS23, RAD51B, PTMA, SLC2A12, ACLY, HNRNPH1, ATP5F1A, RPL23A, ERLIN1, TLN2, STAT1, DNAH2, ARFGAP3, PFKP, ADGRA2, TUBA4B, BMP5, HNRNPF, CDC42BPG, IKBKG, BCO2, DLAT, TUBA3E, PCDHB4, BAHCC1, DLST, ATP5F1B, AIMP2, EPRS1, EPB41L2, CGN, RPS26, TUBA4A, ALDH3A2, TUBB4B, TUBB6, TARS1, RPL14, ARHGAP20, OGDHL, RPL19, MYLK, WDFY4, FLG2, PDHA1, ACVR2B, SNRPD2, COG6, DDX41, RPS15A, DBT, RBM25, TBC1D30, MCOLN1, RPL10L, TBATA, TBC1D4, RPL26L1, RPGRIP1, RPS7, SLC25A4, HSPA6, SF3A2, RPL7A, CEP350, CYFIP2, RPS5, SF3A3, RPL9, PHB2, RPL4, BPIFA1, IGSF9B, PCMT1, RCE1, DOCK1, PHB1, SSR4, DNHD1, SLC25A11, AHSA1, SCAMP3, TIGD2, NUCLEOLIN, EEF1A1, CCSER1, LDHB, PRDX1, XRCC5, RPL15, POTEE, TRAP1, DCD, DDX46, TMEM33, PRDX4, RPL21, SAFB2, RPLP0, CCDC150, CTTNBP2, HSPA1L, PSMB5, H2AC8, MAGED2, ZNF830, CENPF, SNRPG, PLCXD2, RPS2, HSD17B10, CASP8, SF3B2, RPS11, IMMT, RPS14, RPS9, SLC25A3, DTD1, RPS6, FERMT1, RPL12, SLC25A31, VDAC2, BIVM, TMC7, RPL6, AIMP1, ABI1, CHCHD3, SAFB, TPM1, ZNF225, JAK1, LIX1, ECT2, MTUS2, HSPA5, RPL10A, RPS17, ESPN, C3, NCKAP1, EIF4A1, RPL34, VCAN, PXDN, BCO1, ATG16L1, CLTCL1, EIF3L

Column: pone.0081734.s007.xlsx-AIMP1-Unnamed_1
Caption: of the identified proteins and their SAINT scores are listed in Table S1 and **Table S2**  (A) Identified proteins from AIMP1 precipitated in HCT-8 cells and their SAINT scores. (B) Identified proteins from AIMP2 precipitated in HCT-8 cells and their SAINT scores. (C) Identified proteins from KARS precipitated in HCT-8 cells and their SAINT scores.(XLSX)  Click here for additional data file
Genes (225): TUBB8, ECPAS, PCBP1, HSPA2, TUBB, PHB2, HSP90AB1, DDX6, RPS23, RPL4, BIVM, LSM12, PSMA7, CEP162, PDHX, IPO7, ATP5F1C, DSP, AIMP2, RUFY2, NPM1, PHGDH, SCRIB, ATXN2L, OPTN, CYFIP2, PLEC, RPS16, MTFR1, SF3B1, TUBA1B, PDHA1, RPL22, TLN2, RPL10A, SLC25A11, HSPA9, EFCAB5, LYZ, SNRPB, SLC25A4, HSPA8, TUBB6, HSPD1, RPL13, TRAP1, RPS24, DBT, RPS10, RPS18, RPS9, ETV6, RPL30, MIF, IARS1, PSMB6, HSPA4L, RPL23, EEF1A1, RPL28, RPS4Y1, ECT2, ACTBL2, SF3A3, SLC25A6, SLC2A1, YWHAE, TUBB3, BAZ1B, MVB12B, ANXA2, RPS13, RPL8, SLC25A3, RPS7, RPS26, AHSA1, CYFIP1, LARS1, VPS13C, HSPA4, MCOLN1, TP53, RPL35, DDX23, SAFB, BCKDHB, MRGPRX3, ACTA2, STRBP, NAA15, ALDH3A2, PRDX1, EEF1A2, PSMA6, AKR1B10, RPL6, H2AC8, ABI1, CLTC, SF3B2, DNAH2, RPLP0, TAOK1, PSMA4, LIX1, PSMB5, MC1R, AIMP1, PDHB, TUBA3E, NUCLEOLIN, RPL9, RPS12, PSMB2, KARS1, RPS4Y2, HSP90AA1, TUBA1C, TUBA4B, RPL26L1, PCMT1, EEF1E1, RPS11, TUBA4A, RPS6, H2BC21, RPS5, LDHC, TUBB2A, POTEF, HSPH1, HSPA6, PDHA2, SLC25A5, GFAP, VCAN, HSP90B1, TARS1, CKAP4, CLTCL1, TUBA1A, DLD, PSMB3, OLFM3, PHB1, FHL2, PABPC1, FERMT1, RARS1, CCT4, SNRPD2, CFAP58, SAFB2, RBM25, PHLPP1, RPL14, SF3A1, CCT2, CFL1, HNRNPU, ATP5F1A, SF3A2, BCKDHA, RPL27, RAB11B, RPL24, HSPA5, TMC7, DTD1, RPS27, PRPF40A, PCBP2, HSPA1L, DLST, TUBA3D, SLC25A31, RPS4X, RPS2, RPL18A, SHROOM3, EPRS1, PRSS3, TARS3, RPS15A, OGDH, EEF2, NCKAP1, H2BC5, PABPC4, CCDC170, TUBA8, TUBB1, RPS3, SSR4, LMTK2, RACK1, UBC, RPS19, RPL32, SF3B6, RPL12, HSPA1B, MACF1, GSTP1, GAPDH, SF3B3, RPS27A, WASF2, SLIRP, DARS1, RPL22L1, RPL21, RPS17, RPL18, ZNF830, RB1CC1, RPS8, DLAT, RPS14, ACTB, RPL7A, OGDHL, TUBB4B, PSMA3

Column: pone.0081734.s007.xlsx-AIMP2-Unnamed_1
Genes (314): TUBB6, LMTK2, GAPDH, TUBB4B, SF3B3, RPL18, RPL23, PHB1, RPS12, SF3B6, PHB2, DDX6, PDHB, HSP90B1, AKR1B15, RPS25, TTBK2, RPL26, RPL13, PSMC3, TUBB2A, RPL30, RPS4Y2, ABCD3, TARS3, RPL26L1, RPS6, PLCXD2, CHD3, HIGD1A, PSMA7, GFAP, ERLIN1, TIMM23, FLII, CFL1, TARS1, POTEE, VDAC2, MLF2, TUBB, RPS16, CANX, EMD, CDIPT, PSMD2, TRAF4, RPL38, SF3A1, RPL31, PSMB3, PCBP2, TLN2, HSPA1B, AIFM1, HSPD1, HDAC1, WASF2, TUBA4A, SLC25A31, LMNB2, RPS27, RPL17, LAMB1, HFE, SLC25A6, ABI1, IARS1, HNRNPU, STUB1, ACTA2, RPL28, ACTB, FOXJ3, SCN3A, PPP6C, DBT, PRPF40A, XRCC5, LDHB, AIMP1, HSPA2, TUBA1A, RPL21, OGDHL, RPL35A, CCT4, TUBB8, TMC7, TCP1, AKR1B10, ATP4A, VDAC1, LMNA, DPM1, PRKAR1A, RPL9, SLC2A1, EEF1A2, IPO7, PSMB1, TUBA4B, SPTLC1, RPS19, ADGB, BCKDHA, RPL18A, COPB1, ATP5F1A, DDOST, ATP5F1C, RPLP0, PABPC1, SLC25A12, RPL4, SQSTM1, CLTCL1, CCT3, PSMA6, URB2, ATP2A3, RCBTB2, DLST, XPNPEP3, FAR1, TUBA3E, CCT5, PSMB5, DNAJC7, AHSA1, HSP90AB1, EFCAB5, RPS15A, TUBB2B, TUFM, CEP162, RPS2, SCN5A, XRCC6, PDHA2, RPS27A, PRDX1, SGPL1, RPL23A, TUBA1C, YWHAZ, NUCLEOLIN, LDHC, TUBA3D, LIX1, PRSS3, PDZD11, HSPA6, HSPA5, NPM1, HSPA9, RPS4X, RPL35, SLC3A2, SLC25A11, SSR4, YWHAE, PSMA3, PCMT1, LGALS3BP, IPO4, ETV6, RPS11, ATP1A2, RPS5, HNRNPF, ATP1A4, TRAP1, LSM12, IRS4, KARS1, CCT8, RPL27A, TIMM50, XPO1, RPS7, SLC1A5, PDHA1, ACTBL2, RPS17, ANXA2, MIF, SNRPD2, CHERP, CCT6A, LARS1, PSMD3, DNAJA1, DNAJA2, NAP1L1, RPL19, ACOT8, TRIP11, WNT10A, ATP8A2, PFKP, SETX, PGAM5, RARS1, ATP2A2, DNAH2, MCM7, RBM25, TG, DTD1, RPS8, HLA-B, TUBA1B, EEF1A1, SLC25A3, RPL22, HSPA1L, CYFIP2, RPL12, SDCCAG8, SLC25A22, RPL7A, MON2, RPS18, RPS9, SDF4, SLC25A13, PGAP2, HSPA4, HSPA4L, HNRNPH1, NQO1, RPS4Y1, IMMT, GALNT15, PHGDH, HSPA8, SLC25A4, NCKAP1, RPS24, BAG2, SF3A2, ATP1A3, RPL6, HNRNPA1, PCNA, CCT7, DNAJA4, H2BC21, TUBA8, P4HB, RPS23, OR4D2, OGDH, UBC, SYNCRIP, HSPB1, TUBB3, RPL10L, RPL22L1, CLTC, RPL10A, POTEF, ATP2A1, HSP90AA1, HSPH1, TMEM33, EPRS1, RPS13, TAOK1, SLC25A5, PABPC1L, SF3A3, BCKDHB, CHCHD3, RUVBL1, SCRIB, RPL8, CLN6, PRDX4, ATP5F1B, CKAP4, RPS14, MC1R, DCD, DARS1, YWHAQ, PSMB6, ATP1A1, CYFIP1, DLD, SSR3, AIMP2, NISCH, ILF2, DDX23, DLAT, FHL2, ZNG1B, CCT2, EEF1E1, HNRNPK, VDAC3, SNRPB, DDB1, RPS3, TPM1, BAZ1B, SF3B1, RPL24, SF3B2, SF3B4, EEF2, TUBB1

Column: pone.0081734.s007.xlsx-KARS-Unnamed_1
Genes (268): TMEM33, TUBB6, CCDC170, EEF1E1, OLFM3, CYFIP1, WASHC2C, RPS17, SF3B6, HFE, DNAH2, CLN6, RPL27, RCBTB2, TUBB, RPS5, MIF, TMEM79, RPL15, RPS27, SF3B1, TARS3, RPL23, PSMA4, TUBA3D, RPS27A, SNRPD1, TLN2, GAPDH, PSMA7, RPS18, PCNA, RPS8, TCEA1, RPLP2, BCKDHB, RPS19, AKR1B10, RPL27A, NEFH, KIF5A, PRDX4, LARS1, SLC2A12, RPL32, RPS13, TUBA1B, RPL22L1, WASF2, SNRPA1, BCO1, VDAC2, AIMP2, LMNB2, MTUS2, BAZ1B, RPL7A, HSPA1B, HSPA5, SLC25A5, EFCAB5, PTRH2, TRAF4, TOPAZ1, RPS6, CEP350, PSMA6, ABI1, PCMT1, LMTK2, DBT, VDAC1, HSPA6, EEF1A2, H2BC21, CDC42BPG, TRMT112, NCKAP1, ZNF117, NUCLEOLIN, RPS16, SF3A3, SNRPB, TUBA4B, WASF1, TBC1D30, DENND11, TMEM132D, SNRPD3, PLEKHA6, SLC25A31, CHST15, RPL9, TMC7, TTN, EEF1D, HNRNPA1, RPS15, COG6, STAT1, DLD, OR4A15, ABCA7, ARHGAP20, IFT81, AHSA1, SLC25A22, ETV6, HSP90AA1, IGSF9B, PDZD11, RPS12, TARS1, RPL10L, PLEKHA5, AIMP1, LSM12, TRMT11, HSPB1, SNRPE, TUBB4B, TUBB8, H2AC8, VDAC3, CLTC, SLC25A4, GOLGA2, CENPF, ANXA2, RPS24, OAT, PHF5A, KARS1, TPM1, RPL38, PGAP2, TNIK, PDHB, PLCXD2, YWHAZ, YWHAE, RPLP1, BCKDHA, RPL11, OGDH, HSPD1, DPM1, CCDC127, RPS11, PRDX2, PHB1, IARS1, RPL28, NF1, RPL18A, CEP162, EMD, RPS3, RPLP0, GFAP, RPL10A, EPRS1, RPL26, DARS1, MVB12B, SLC25A10, LDHAL6A, ATP5F1C, SPART, PSMB5, PSMC5, ATP8A2, OR4D2, PRDX1, PSMA3, RPL6, CDC42BPA, TUBA1A, YWHAG, HTT, HSPA2, BAG2, PPIA, HIGD1A, MUC16, SDCBP, ALDH3A2, LIX1, RPS4Y1, DLAT, LRRK2, RPS15A, SLC25A11, ABCA4, KCNK1, RPS28, RPL30, TUBB2A, SSR4, PCBP2, DST, PLS3, RPL22, DNAH17, RPS2, RPL13, RPS14, TG, RPL18, RPGRIP1, RPS4Y2, WDFY4, PSMA5, RPS7, RARS1, CHCHD3, RPL26L1, GRB2, RPL24, CUX1, SLC25A6, SF3A2, CKAP4, CYFIP2, PSMB2, NPM1, RPS25, RPS23, TUBA1C, CFL1, RPL21, RPL31, RPL8, TIMM23, GABRG3, DHX35, H2BC5, RAD51B, EEF1A1, PHKG1, SLC25A3, TBATA, TUBB3, PHB2, PPP2R5D, RPL12, RPL35A, GALNT15, HSPA1L, RPS26, PKN2, RPL4, HLA-B, RPS4X, TUBA8, YWHAQ, RPL19, PGAM5, RPS9, HSPA9, RPL23A, SF3A1, RPL35, DLST, RB1CC1, TUBA4A, PPP2R2B, RPL17

Column: pone.0081734.s009.xlsx-1_TCL_upper_band-Unnamed_1
Caption: protein band (Supplementary Methods in File S1) revealed 46 tryptic peptides specific to TARSL2 (**Table S4**)  List of proteins identified from gel slices corresponding to the molecular masses of TARS and TARSL2. ‘TCL_upper_band’ labeled tab included the list and information of identified protein in upper band. Peptide information for TARS and TARSL2 was shown in ‘TCL_upper_band_pep’ tab. ‘TCL_lower_band’ labeled tab indicated the list and information of identified protein in lower band. And peptide information for TARS was shown in ‘TCL_lower_band_pep’ tab. ‘SA_pull_down_upper_band’ tab contained the list of identified proteins by SA pull down and TARSL2 specifically identified with 46 unique peptides.(XLSX)  Click here for additional data file
Genes (172): HSPA6, VIL1, TUBGCP2, HSP90AA1, TNPO3, MCM2, HSD17B4, SRPK1, CCT4, U2SURP, ENO1, MED24, EZR, NIBAN2, HOOK1, VPS53, EIF4A1, HSP90AB1, P3H1, ALDH18A1, RPN2, PRKDC, EIF4A3, DDX1, USO1, TOP1, ATP1A1, AP2B1, NPEPPS, PSMD2, IPO7, BCL2L13, XPO7, CLTC, SLC3A2, EPRS1, XRCC5, GAPDH, KPNB1, HSPH1, TFRC, RBM12, RPS3, HECTD3, DDX21, TBL3, TARS1, NUP107, AKR1B10, DHTKD1, UBE3A, AP2A2, CANX, NOP2, PTPN23, UBA1, ACTN1, SLC25A6, SND1, FAM91A1, SEC24C, DDX46, SRRT, QSOX2, RPN1, UBTF, LARS2, PARP1, MCM5, CTNNB1, SYMPK, BSG, HYOU1, IARS1, TUBA1C, EXOC2, CSE1L, VCL, EEF1A1, GEMIN5, ILF3, ALB, LRPPRC, TCP1, ACTB, DDX39B, DNM2, NAA15, EIF5B, UNC45A, EEF2, HRNR, VCP, SFPQ, NQO1, DDX42, PYGB, STRN3, KARS1, KDM1A, DPP9, LAS1L, RRM1, HSPA8, COPB1, NUCLEOLIN, RRBP1, COPG1, PRPF6, GANAB, PDCD6IP, AMPD2, SF3B1, XPOT, RPL3, IPO5, SCARB2, MMS19, CHD4, ZW10, ACTN4, EIF3B, SSRP1, DHX9, OSBPL9, XAB2, VPS16, MTHFD1, SEL1L, SEC63, CTNNA1, XRN2, DHX15, CTR9, USP15, MATR3, ALDH1L1, CSDE1, LDHB, PALD1, ELAC2, SLC25A5, TKT, PKM, EFTUD2, AP1G1, FASN, DYNC1H1, TRAP1, OSBP, XPO1, UBA2, HNRNPU, FLNA, PYGL, NSUN2, GTF2I, ATP2A2, CAND1, XPO5, LONP2, ACO1, TELO2, HSP90B1, ESYT2, EIF3A, COPG2, ACO2, MCM4, NAA16, TARS3, DDX27

Column: pone.0081734.s009.xlsx-2_TCL_lower_band-Unnamed_1
Genes (201): TFRC, ATP2A2, GANAB, PKM, RBM12, SF3B1, TNPO1, GTF2I, VPS35L, GAPDH, RPL5, PSMD3, DNAJC10, NCAPG, ZW10, MTHFD1, HSPA8, NAA15, CHD4, NIBAN2, AMOT, P3H3, GTF3C4, P3H1, VIL1, TARS1, NCBP1, KDM1A, XRCC5, AKR1B10, NQO1, COPG2, PNPT1, FAM114A1, NUP98, PRKDC, USP15, ADAM10, CTNNB1, IMMT, MCM5, ALB, RPL3, DHX9, RANBP2, HSPA1A, KARS1, CAND1, EIF3A, CTR9, PYGB, EIF3L, PRKCSH, MCM3, SEC63, EIF4A1, IPO4, RPS3, PANK4, SLC3A2, STAT5B, COPG1, GNS, PYGL, H6PD, OSBPL8, PDIA4, EIF3C, USP5, TNPO3, LARS2, LDHA, PFKM, HNRNPU, CIP2A, CANX, MCM7, PDPR, FASN, TUBA1B, EPRS1, NUP93, KHSRP, VAC14, TRAP1, GFM1, ALDH18A1, SCARB2, MYBBP1A, LONP1, ACTN4, ENAH, STAT3, DDX50, STAT1, QSOX2, EEF2, OPA1, IPO7, IARS1, ACO2, GSPT1, COG5, HSPA5, DNAAF5, AMPD2, LETM1, NUCLEOLIN, UFL1, HRNR, HSD17B4, PFKP, SSRP1, CUL4B, PSMD1, ENO1, CSDE1, UBA2, RPN2, SEC24A, GYS1, XAB2, HSP90AA1, XPO7, DNM2, CUL3, CPT1A, RPL7, ATP1A1, XPO5, PARP1, ACTN1, TRMT1L, RANGAP1, DDX21, HDLBP, OSBP, UNC45A, AP1G2, G6PD, HSP90AB1, MOGS, TEX10, CLTC, EEF1A1, DHX15, WDR1, SYMPK, USO1, VPS35, DDX42, MCM4, GART, FLNA, EIF3B, TCP1, STRBP, NOC2L, EXOSC10, IPO5, DYNC1H1, MAN1B1, PSMD2, PLOD1, GEMIN5, PLOD3, KPNB1, ICAM1, ILF3, GSN, SFPQ, LDHB, VCP, PRPF39, RRM1, TRIM28, ELAC2, CUL1, CDK11A, SLC1A5, CSE1L, DHX36, IQGAP1, DDX1, UBA1, PIK3R2, EZR, TBL3, IPO9, GFPT1, MCM2, ACTB, SLC25A5, HSP90B1, RPN1, RPS23, LRPPRC, SMARCA5, NOP2, CHUK, COG3

Column: pone.0081734.s009.xlsx-3_SA_pull_down_upper_band-Unnamed_1
Genes (13): IARS1, DARS1, UBC, EEF2, TARS3, DDX21, KARS1, HRNR, RARS1, LARS1, EPRS1, PSMD2, NUCLEOLIN

Column: pone.0081734.s008.xlsx-Sheet1-Table_S3_List_of_interaction_partner_proteins_having_REF_values_of_over_0_1
Caption: greater than 0.1, such as ATP1A, BAG2, DNAJA, ERLIN2, FANCI, FLII, SLC25A, and SSR4 (**Table S3**)  List of interaction partner proteins having REF values of over 0.1. ARS core complex proteins were ranked on top.(XLSX)  Click here for additional data file
Genes (29): AIFM1, RARS1, FANCI, DARS1, ERLIN2, DNAJA1, SLC25A13, AIMP1, SLC25A5, SSR4, ATP1A1, BAG2, LARS1, DNAJA2, KARS1, IARS1, SNRPA1, AIMP2, BAG6, EMD, RPS2, EEF1E1, COPB1, RPS25, CHCHD3, FLII, SLC25A6, EPRS1, TARS3
